Paper: PMC3223964
Gene lists read by software from the paper's tables and supplementary files (Rummagene). Names were converted to human gene symbols, whatever the organism studied; row order is not kept.

Column: v1.xml-Table_3-Channel
Genes (5): KCNQ1, KCNQ2, KCNQ3, KCNQ4, KCNQ5
